Paper: PMC13566703
Gene lists read by software from the paper's tables and supplementary files (Rummagene). Names were converted to human gene symbols, whatever the organism studied; row order is not kept.

Column: v1.xml-Table_1-Gene
Genes (28): ALPI ASCL2 BMP2 BMP4 CDX1 CDX2 CHGA CLDN1 CLDN2 CLDN23 CLDN3 CLDN4 DCLK1 GREM1 HES1 ID2 LGR5 LRIG1 LYZ MEX3A MUC2 MUC5AC OLFM4 PTK7 REG4 SMOC2 TERT VIL1

Column: v1.xml-Table_2-Gene
Genes (18): ALOX5 ALOX5AP CCL11 CCL22 CCL24 CCL3 CHI3L1 CYSLTR2 DPEP2 FCER1A FCER1G IL33 NMUR2 PTGS2 SERPINB2 SERPINB3 SERPINB4 TLR4

Column: v1.xml-Table_3-Gene
Genes (16): ADAMTS4 CXCL8 EMP3 FOXQ1 ICAM1 IGF2BP3 ITGA5 MMP1 MMP14 MMP19 MMP3 SERPINE1 TACSTD2 TGFBI TIMP1 TNFAIP6
